Paper: PMC4297865
Gene lists read by software from the paper's tables and supplementary files (Rummagene). Names were converted to human gene symbols, whatever the organism studied; row order is not kept.

Column: mmc4.xls-high_in_Cbx7_T-leukemias-Unnamed_1
Caption: as compared with T cell leukemias (Benjamini Hochberg, p < 0.01; Figure S5B and **Table S3**)  Table S3. Differentially Regulated Genes between Cbx7-Induced T Cell Leukemias and Erythroid Leukemias
Genes (237): CYTIP ZDHHC20 GFI1 ZRSR2 DUSP10 DZIP1 ARHGEF6 ZAP70 CCDC126 GATA3 SLC9A9 CMTM7 SALL2 ACLY INPPL1 CDC42SE1 TNFSF11 CEP55 ARHGEF3 CCDC28B CCR7 LY6E GLI1 NCDN IGFBP4 CD6 POLR1H BDH1 CASP8 CCDC125 SINHCAF PAOX GK5 SLC2A9 JAKMIP1 MBOAT1 ELK4 GEM HGSNAT TARDBP CD3G ZXDC KDM2B THAP3 MFNG ITM2A IQGAP1 GALNT6 CELF2 SOX13 SOAT1 BNIPL IGF2BP3 WFS1 PRKCA PXYLP1 MEIS3 RCSD1 RAB27A TRIM36 KLHL6 FYN ARHGAP9 RASA2 SLC25A4 DNAJC5 PANX1 PRKD3 BMP7 CD28 HOMEZ ABTB2 CDSN SMAD3 UBE2D1 EGR2 NSG2 HECTD2 HOOK1 ARHGDIB BCL11B HDAC4 ARHGAP30 MOV10 STAMBPL1 SH2D2A TECR YWHAB ELK3 DDB2 SWAP70 DCAF5 LSR ZBED3 IKZF1 PRKD2 IL6ST SREBF1 TMSB10 CRYL1 SH2B1 SRF TIMP2 SLC39A6 SNX4 ZMIZ1 MGST2 DNMT3A LPGAT1 ALDH5A1 PRKCH EMILIN1 LBH ATP2A3 ALS2 SUN2 ACCS LGALS7 PLEKHG2 FKBP1A RAMP1 ST6GAL1 ENC1 IL2RG CBLB MFGE8 SNRK HACL2 UBAC2 L3MBTL3 MCCC1 SLC26A11 RASSF5 SPATA6 TTC3 MARCKSL1 NDST1 CNN2 ADGRL1 HERC3 FMNL3 SCD5 SARDH HVCN1 DUSP6 CD3D PFDN5 BCL9L CD3E RBPMS TRIM32 AKAP12 PTGIR ANTKMT DDX19B SEMA4F ITGA6 LAT ABI2 PBX2 ELMO1 SLA EGLN1 NEU1 PIGX IRAG2 RAC2 AVPR2 GALNS ABR DPYSL2 CD27 ITPR2 DDIT4 ARHGAP15 TPM4 PTPRC FBXO32 PARD6G ARMC10 C12orf57 ABTB3 SLC44A2 ARHGEF1 LEF1 BMI1 GMIP RGS10 ARHGAP1 ID3 PAG1 THY1 PKM IMPDH1 SIT1 HDDC2 TCF7 KIF21B LCK SLCO4A1 SATB1 PTPN18 CCDC69 SLC38A1 HHAT SPIN2A IKZF2 TBC1D10C FBXL12 CAMK4 LY9 BCAT1 RHOBTB2 ST8SIA4 GLYCTK CCR4 CD2 ADNP SCML4 RNF144A CERS5 ICOS ARF3 SMURF1 SH2D3C NHSL1 ETS1 ZHX3 LIMD2 TSPAN5 CHST2 CORO1A RASGRP1 ARAF PTPN7 MEX3B SH3KBP1

Column: mmc4.xls-high_in_Cbx7_ery-leukemias-Unnamed_1
Caption: as compared with T cell leukemias (Benjamini Hochberg, p < 0.01; Figure S5B and **Table S3**)  Table S3. Differentially Regulated Genes between Cbx7-Induced T Cell Leukemias and Erythroid Leukemias
Genes (168): UROS ARL4A ABCB6 PRKAR2B IL10RB VKORC1L1 SOCS3 MKLN1 GOLM1 RAB10 SESN1 PCYT1A SOX6 EPOR DAAM1 MAD2L1BP MLLT3 CKS2 MED7 SLC25A38 VAMP8 ITGAD SERTAD2 NUDT4 TUT7 PGP MAFG PACS1 SLC25A39 MOCS1 MKRN1 ARHGAP17 ANK1 PTPRJ SLC30A1 PIM1 OGFRL1 TNFAIP2 SORD ZEB2 SPIRE1 CD55 TMOD1 ADCY6 DCLRE1B IRF9 ZDHHC14 FBXO30 ASB1 ULK1 PPOX TRAF4 SLK ISCA1 CLCN2 RFX2 ARHGAP19 CLCA1 CHEK2 KEL TRIM58 CEP164 ACSL1 RPAIN SLC20A1 DOK1 GTPBP2 DSTN IL33R HEATR5A CEP70 NUPR1 HYCC1 PLEK GGNBP2 JPT1 CENPL LHFPL2 MXI1 RANBP10 CLCN3 TSPO2 GLO1 PKLR UBXN2A ALAD IFIT1 HACE1 ATF4 HIPK2 MARCHF2 COX11 CD44 OTUB2 APOM ACER3 GDF3 RFFL PLCL2 SUN1 ANKFY1 FBXL22 NARF RELT LPIN2 PLA2G4A UBE2F RHAG LGTN TBXAS1 LAMP2 ADRB2 GRIPAP1 AKAP1 AARS1 USP33 REEP6 CRAT MKNK1 TXNRD2 GFI1B H1-1 HIPK1 RAB38 AMPD3 ATP6V0A1 OPTN BTK UBAC1 DYM TGM2 MED13L SLC45A4 PCYT1B MICALL2 AGFG2 MCPH1 MBD2 RANBP2 TIMM10 RNF139 PNPLA8 RGS12 ERN1 E2F2 ALKBH8 RIOK3 CD47 B4GALT3 CPEB4 BTRC PKN2 RFC5 NFE2 APLP2 MXD1 TBCEL SLC6A9 SOD2 PHKA2 EIF2AK1 RB1 SH3GLB1 ERMAP ELF2 RAB32 MAP4K5 CRLF3
